Paper: PMC10272822
Gene lists read by software from the paper's tables and supplementary files (Rummagene). Names were converted to human gene symbols, whatever the organism studied; row order is not kept.

Column: Table_2.xlsx-Sheet1-153_common_targets_in_Precocious_puberty_Obesity_and_EGCG
Caption: following the removal of duplicates from the Swiss Target Prediction, PharmMapper, and DrugBank databases (**Supplementary Table 2**)  A total of 153 common targets in "Precocious puberty", "Obesity" and "EGCG"  Click here for additional data file
Genes (153): ABCC1 ACADM ACE ADAM17 ADH1B AHR AKR1B1 AKR1C2 AKR1C3 AKT1 AKT2 ALB ALDOA ALPL AMY1A ANXA5 APP APRT AR BCL2 BMP7 BRAF C1S CA4 CASP3 CCL5 CCNA2 CDK2 CDK6 CHEK1 CHEK2 CHIT1 CHRNA7 CSK CTSD CTSK CYP19A1 CYP1B1 CYP2C9 DAPK1 DDX6 DNMT1 DPP4 DRD2 EGFR ELANE EPHX2 ESR1 ESR2 F2 F7 FABP3 FABP4 FGFR1 FGFR2 GALE GC GCK GLI1 GLI2 GSR HDAC8 HIF1A HMGCR HRAS HSD11B1 HSD17B1 HSD17B2 HSP90AA1 IGF1 IGF1R IL2 INSR JAK2 KCNH2 KDR KIF11 KIT LCN2 LGALS3 MAN1B1 MAOB MAPK1 MAPK14 MAPK8 MAPT MDM2 MET MME MMP12 MMP13 MMP14 MMP2 MMP3 MMP7 MMP9 NFE2L2 NMNAT1 NOS2 NOS3 NQO1 NR1H2 NR1H3 NR1H4 NR1I2 NR1I3 NR3C1 NR3C2 OTC PAH PARP1 PCK1 PDE4B PDE4D PGR PIK3CG PLAT PLK1 POLB PPARA PPARD PPARG PRKACA PRKCQ PTGS1 PTPN1 PTPN11 RAB11A RAB5A RAF1 RBP4 REN RHOA RORA SERPINA1 SERPINE1 SHBG SNCA SOD2 SQLE SRC STAT1 STAT3 TERT TGFBR1 TGFBR2 THRA THRB TK1 TTR TYMP VEGFA YWHAG

Column: fendo-14-1159657.pdf-4-Target; fendo-14-1159657.nxml--Target
Caption: **Table 1**  The molecular docking results of EGCG to the 15 hub target geneAKT1MAPK1EGFRPPARGALBCASP3HRASHSP90AA1STAT3SRCMMP9ESR1HIF1AIGF1VEGFA
Genes (15): AKT1 ALB CASP3 EGFR ESR1 HIF1A HRAS HSP90AA1 IGF1 MAPK1 MMP9 PPARG SRC STAT3 VEGFA

Column: Table_1.xlsx-Sheet1-357_EGCG_targets
Caption: no overfitting in the OPLS-DA model. In total, 234 endogenous differential metabolites were screened (**Supplementary Table 1**)  A total of 357 EGCG targets  Click here for additional data file
Genes (354): ABCB1 ABCC1 ABCG2 ABL1 ABO ACADM ACE ACP3 ADAM17 ADH1B ADH1C ADH5 ADK ADORA3 AHCY AHR AKR1B1 AKR1C1 AKR1C2 AKR1C3 AKT1 AKT2 ALB ALDH2 ALDOA ALOX5AP ALPL AMD1 AMY1A AMY2A ANG ANXA5 APCS APP APRT AR ARF1 ARG2 ARHGAP1 ARSA ATOX1 AZGP1 B3GAT1 BACE1 BCAT2 BCHE BCL2 BHMT BIRC7 BLVRB BMP1 BMP7 BRAF BST1 C1R C1S C8G CA1 CA12 CA13 CA14 CA2 CA3 CA4 CA5A CA5B CA6 CA7 CA9 CASP3 CASP7 CBR1 CCL5 CCNA2 CCNT1 CCR5 CD209 CDA CDK2 CDK5R1 CDK6 CELA1 CES1 CFB CFD CHEK1 CHEK2 CHIT1 CHRNA7 CLPP CRABP2 CRAT CSK CSNK1G2 CSNK2A1 CTNNA1 CTSB CTSD CTSF CTSG CTSK CTSS CTSV CYP19A1 CYP1B1 CYP2C9 DAPK1 DCK DDX6 DGAT1 DHFR DHFR2 DHODH DNM1 DNMT1 DPP4 DRD2 DTYMK DYRK1A EGFR EIF4A1 ELANE EPHA2 EPHB4 EPHX2 ERBB4 ESR1 ESR2 ESRRG F10 F2 F7 FABP3 FABP4 FABP5 FABP6 FABP7 FAP FCAR FECH FFAR1 FGFR1 FGFR2 FHIT FKBP1A FNTA FUT4 FUT7 GABRA1 GALE GALK1 GC GCK GLI1 GLI2 GNPDA1 GPI GRM2 GSK3B GSR GSTA1 GSTP1 GSTT2B HAGH HCK HDAC8 HEXB HIF1A HINT1 HK1 HMGCR HNF4G HPN HPRT1 HRAS HSD11B1 HSD17B1 HSD17B11 HSD17B2 HSP90AA1 HSPA8 IGF1 IGF1R IL2 IMPA1 IMPDH2 INSR ISG20 ITGAL ITK JAK2 JAK3 KCNA3 KCNH2 KDR KIF11 KIT KLK1 KLK2 KYAT1 LCK LCN2 LDHB LGALS2 LGALS3 LGALS7 LTA4H LYZ MAN1B1 MAOB MAPK1 MAPK10 MAPK14 MAPK8 MAPKAPK2 MAPT MDM2 ME2 MET MIF MME MMP12 MMP13 MMP14 MMP16 MMP2 MMP3 MMP7 MMP8 MMP9 MT-ND4 MTAP MTHFD1 NCS1 NFE2L2 NMNAT1 NOS2 NOS3 NPR3 NQO1 NQO2 NR1H2 NR1H3 NR1H4 NR1I2 NR1I3 NR3C1 NR3C2 OTC PADI4 PAH PAK6 PAPSS1 PARP1 PCK1 PDE3B PDE4B PDE4D PDE5A PDHB PDK1 PDK2 PDPK1 PGD PGF PGR PIK3CG PIM1 PLA2G10 PLA2G1B PLA2G2A PLA2G5 PLAT PLAU PLK1 PNMT PNP PNPO POLB PPARA PPARD PPARG PPCDC PPP5C PREP PRKACA PRKCQ PTGS1 PTPN1 PTPN11 PYGL RAB11A RAB5A RAC2 RAF1 RARG RBP4 REG1A REN RHEB RHOA RNASE3 RNASE4 RORA RTN4R RXRA SDS SEC14L2 SELP SERPINA1 SERPINE1 SETD7 SHBG SHMT1 SNCA SOD2 SORD SQLE SRC ST14 ST3GAL3 ST6GAL1 STAT1 STAT3 SULT1E1 SULT2A1 SULT2B1 SYK TAS2R31 TDP1 TERT TGFBR1 TGFBR2 TGM3 THRA THRB TK1 TNK2 TNNC1 TPI1 TRAPPC3 TREM1 TTPA TTR TYMP TYMS UCK2 VEGFA WAS WEE1 XIAP YARS1 YWHAG ZAP70

Column: Table_3.xlsx-precocious_puberty-DisGeNET
Caption: obtained after the merging of results from each database and the removal of duplicates (**Supplementary Table 3**)  Common targets in "Precocious puberty" and "Obesity"  Click here for additional data file
Genes (136): ACACA AGPAT2 ALMS1 AMH APC2 APOA1 APOB AR ARX BAZ1B BEST1 BMS1 BRD2 BSCL2 C1QL1 CASK CAV1 CAVIN1 CCL18 CD44 CDKL5 CHDH CLIP2 CNTNAP2 COASY COL1A1 CPLX1 CREBRF CRH CRP CTBP1 CUL9 CYP11B1 CYP19A1 CYP21A2 CYP3A4 DDX3X DEAF1 DHCR7 DLK1 DMD ELN ESR1 ESR2 ESRRG FGFRL1 FLI1 FLII FMR1 FOS FSHR GH1 GLI3 GNAO1 GNAS GNRH1 GTF2I GTF2IRD1 H6PD IDH1 IDH2 IFNG IGF1 IGFALS INSR IQSEC2 KCNA1 KCNT1 KDM6A KISS1 KISS1R KLHL27 KMT2B KMT2D LEP LETM1 LHB LHCGR LIMK1 LIN28A LIN28B LMNA MAGEL2 MC2R MKRN3 MRAP NEUROD2 NNT NPY NR0B1 NR3C1 NR4A2 NRXN1 NSD1 NSD2 PAPPA2 PCNT PHB2 PIGP PIGQ PLAGL1 PNKP POMC POU1F1 PPARG PROKR2 PTEN PTGS2 PTH1R QPCT RAB23 RAI1 RAP1A RAP1B REN RETN RFC2 SCN2A SETD2 SIK1 SLC25A22 SLC35A2 SMAD4 SMARCA2 STAR STXBP1 TAC3 TBL2 TGFA TRIM8 TRPC6 TSC1 TSC2 TSHR TXNRD2 ZBTB7A
